Paper: PMC8759604
Source: Rummagene, which extracts columns of genes from supplementary tables. Genes are given as human symbols even where the study used another organism, and not in the table's order.

Column: Table_1.XLSX-DE_mRNA_Turquoise_n_2579-Gene_name
Caption: mRNAs with FPKM and miRNAs with TPM of each sample are listed in the **Supplemental File 1**  Click here for additional data file
Genes (2215): ACTN1, VCAM1, SCAP, L3MBTL3, ZDHHC8, FBN1, GRID1, PSMB9, NDUFAF6, VLDLR, ABRACL, TM7SF3, SLC66A3, TMEM175, TMEM163, IDH2, UGDH, TMEM121, TXNDC15, ALPK3, KLF6, SERPINB8, KLHL31, TRIM62, NRM, ACVR2B, ARTN, VAMP8, IL34, HIP1R, SENP7, GALNT16, GORAB, MED8, ADORA2B, SNX24, KCNAB2, CASP8, SETD5, FAM110B, CACNB3, TMEM119, SGCE, RBBP7, ATP2A3, ZNF133, MUSTN1, MEX3A, HBEGF, ANXA4, CHN2, APPL1, ANGPTL4, IGFBP5, PDCD10, ADPRS, ABTB3, RARB, EPHX1, SLC23A2, IFI44L, ANXA5, GSS, ELK3, RABGEF1, GNB4, NXPH3, PPIF, KAT8, TSPYL2, TMEM209, MGP, CLCN7, BRME1, MSN, SLC45A4, TCTN1, COX7A1, IGFALS, FZD4, HLX, CORO1C, ISLR, FICD, TCAP, PEMT, ZNF566, ADNP, RNF2, IFITM3, PDLIM4, TRAF7, IRF2BP1, PROKR2, ASRGL1, KLHL29, WDR44, URGCP, SLC38A5, SRP14, FGF11, MAP3K7, HES6, PACRGL, SPACA6, H2BC5, CLIC1, LRFN4, RAB40C, MYH7, CATIP, MB21D2, ACCS, LRRC59, FARP1, CCDC141, METTL9, IRAK2, FEZ2, COLQ, AMER1, MRPS2, PEX5, SRXN1, ERAP2, LTV1, TAF8, NKD2, SNRNP25, RNF141, CCPG1, EHBP1, CNTLN, EIF4G2, SEC24D, PMP22, DUSP5, LRRTM4, REM1, GNPDA2, GGH, HSP90B1, PARD6G, SLC8A1, NMI, MYH10, TMUB1, RANGRF, ENPP5, APLP2, INSR, MIER2, TMEM47, PLPP2, WBP1, UCHL1, TSHZ2, ZMYM4, CACNA1A, METTL13, PARP4, PLEKHD1, LRRC66, SYNPO, LIMS2, SPRYD7, JMY, DNAJC13, APOD, HTRA2, DUSP16, ECH1, PIP4K2C, RAP1GDS1, NEFH, XTBD1, YWHAZ, AP2A1, CYFIP2, CROCC, CELA3B, LRRC47, PTPRN, CPLANE2, PMVK, ABTB2, PPIP5K2, ZMYND19, ICOSLG, CEP250, TRAF1, UACA, SOCS5, SLC37A4, F13A1, CREB3L2, FDFT1, VWA1, FGFRL1, GALNT11, UBXN11, PDXP, ABAT, PXK, OLFML3, FAM131A, PRSS23, ISYNA1, MARCHF7, DRC2, GSTM2, B3GALNT1, PHKG1, MAFK, VRK3, INHBA, TMEM127, LYST, COL5A2, CLDN4, PLEKHO1, SH3BGRL, SRSF3, NF1, WDR41, PEX11G, SERPINH1, DTX4, PLXNC1, SFPQ, SPAG8, TCF12, PHLDB2, CARS1, ROR1, PIH1D1, MPC2, HOGA1, CPXM1, LHFPL6, RIPK1, ZBTB12, ZBED5, FLRT3, KHDRBS1, ZFYVE16, CALHM2, NALF1, STRN4, SEC23A, OGT, KDM4A, CLMP, MICAL2, ATP13A2, PMPCA, GPAT3, IWS1, TLCD3A, APC, CNNM4, ISOC2, NT5C2, RHOJ, THOC2, ECHDC1, NDUFB8, CFAP44, HDAC7, WDR33, NLRC4, INTS6, ADAM19, PDLIM7, ZFAND1, ZACN, KCNC3, TCF7L2, PAQR8, HBS1L, EML4, IRAK4, CBFA2T3, SEMA3E, VARS2, CBR4, KCNMB4, LSS, PBDC1, PSMD5, LRP4, RNH1, MEF2C, B3GALT4, MAPK8IP3, NRBP2, GCLM, CHAD, IFNAR2, GLIPR2, MMUT, BCAT2, HCFC2, MZT2B, SFT2D2, PPIB, ARFGEF1, SPSB2, TTC9, ZNF469, CCDC150, BTBD3, MGARP, CXCL3, NTN4, ANP32E, KDM4B, LGALS3BP, RYK, ARID4A, NOX4, PLEKHO2, PLA2R1, LMAN2, SNCAIP, TBX5, RNF170, COA8, SLC6A9, BOK, ZNF362, CAP1, KCNK6, STOX1, TOM1L2, MAP1LC3A, ESYT2, ANKRD9, RNF19A, TMEM158, COQ8A, PLD3, SIRAL2, DDRGK1, SH3BP4, STYXL1, FAM229A, FLVCR2, TXNRD1, GLIPR1, CDKAL1, CSAD, TPM4, BRCC3, EFL1, TGFBR2, SCO2, CTHRC1, TMEM132A, KSR1, PROX1, CORO2B, RAI14, PPP1R16A, TMEM179B, CDV3, HEATR5B, FTO, CBX6, GNG10, TCF4, RBBP6, SLC1A3, DYSF, ZFHX3, SAMD9, EFEMP2, ATP5F1D, DRAP1, ACTG1, GAA, SLC35A1, TNFRSF1B, AZIN1, VCAN, SH3GL3, CFLAR, DEPP1, MBNL1, TNFRSF4, JPH1, THNSL1, CCL5, TADA1, CIAO1, CEP164, WDR11, TMEM114, TOB1, EMILIN1, EDNRA, PDE1A, PRPF40A, ZFC3H1, TGFB1I1, TNRC18, CARHSP1, CTSL, NECAB2, NAA15, ILK, TNFAIP8, SH3BP5, FADS2, WDR76, CDK3, NHSL2, DOCK3, TTYH2, CCN5, DGAT1, MAP1S, DELE1, PAFAH1B1, BICD2, PYCR3, TAOK2, LMCD1, SCAF11, ITGA8, VDR, PLCL2, PLEKHA3, SSH1, INHBE, CDC34, KCTD17, UBA6, EXTL1, MIER1, GNL2, FAM120B, AIF1L, EPHA4, MTPN, DCAF11, ELMOD3, DCHS1, CHCHD10, RHOD, SPEF2, PPFIBP2, ISCA2, MAN2A2, PEX1, RSAD1, SLC25A24, CBLN3, ACTA2, GNMT, TRPM6, SPATA9, IL15, DHRS7, DYNLT2B, CKB, SELENOS, FERMT2, GALNT5, EFS, SLC38A2, FAM43A, H2AC20, CSRP2, EXT1, PMEL, RASSF1, HSPA9, RIOX1, FAM217B, PDCD6, FAM20A, GHDC, HABP4, CAST, GPR143, GID4, MOB3B, LTBP1, TRAF3, ABHD4, D2HGDH, CITED4, SNX8, CDK2AP2, C1orf198, WDR24, RNF144A, SNAPC4, LIMD1, SPRING1, ZW10, KHK, ARFGEF3, LHPP, IL16, EDC4, ADCY2, MT-ND3, BAMBI, ANGPT4, CTNND2, LGALS1, ERAL1, SLC25A1, FIGNL2, ZDHHC9, ATP8B3, SSBP4, MAPK3, CLIP1, DHRS1, GMPR, RASA3, CTDSP2, MPC1, SCO1, ABHD6, COL20A1, RTL5, CLCN6, ERCC2, MIB1, ANXA11, KLHL21, ESD, NFIA, PLEKHA6, SLC35A5, GPR83, CDH18, KCTD12, MAF1, ATP2A2, WWC1, PHKA2, ACTN3, DAZAP1, LIMA1, TRIOBP, NDUFB2, SDR42E1, ISLR2, SLC15A4, RNF34, RBMX, DNLZ, MTHFD1L, CDR2L, ERBIN, HOXD9, TMEM43, ADAMTSL3, SERF2, RPS6KA1, ZNF827, HAUS4, HEY2, ZNF784, DDX3X, MKX, THBS1, ZNF212, ADCY7, RSU1, PUSL1, EPHX2, COX7C, ZBTB2, SLMAP, JAKMIP2, MKRN1, SFMBT1, SH2B1, RICTOR, IFT56, JPT1, NFATC4, SYTL2, COX11, CPSF6, DCPS, EIF4A2, RAB7B, RUVBL1, RAD21L1, SYNCRIP, PKD1L2, JKAMP, ODR4, FLI1, AFAP1L2, CAMK1D, ANKRD2, SLC2A8, DENND2A, ECI2, ZNF598, MTCL3, RHOA, EXOSC2, PLCE1, COL3A1, KIF5A, DRAM2, TECPR2, ROGDI, TMEM44, CACNA1G, ARID5B, WNT2, BOLA1, MAP3K11, TNNI2, RBM3, S1PR3, CALY, NAA38, SHB, USP38, SRSF10, LAMA3, HTR1B, HOXA4, UHRF2, ZNF644, PHGDH, PIDD1, HMGCL, MTFMT, FTH1, TIGD3, CTPS2, CEP170, TRIP10, OGA, NAPA, NMRK2, EPHB3, ARHGAP39, SPACA9, PCP4L1, ARL13B, CLPTM1, USP46, HYAL2, ABCB6, SLC30A1, TMSB4X, NFATC2IP, NFU1, CAPZB, PRRT1, CFL1, EEA1, ADGRL3, AK5, TMC6, HNF4G, ARHGAP19, CRTAC1, MIX23, HPCAL1, TAF15, ST6GALNAC4, BEX3, CD14, SIL1, EMP3, CZIB, CCNE1, RNASET2, ATL3, FMNL3, IFT81, ATP13A3, FMR1, RSPRY1, DPM2, ARSK, QSOX2, MSRB3, DPY19L1, SORBS3, SPTBN2, PGM2L1, B3GALNT2, INSYN2A, CCDC149, RIC8A, CA2, DOCK1, ECPAS, SP1, ACOX1, IL1RAP, RARRES2, JMJD1C, SEC31B, TIGAR, CNIH1, DIAPH2, SLC33A2, PLP2, TMEM88, FKRP, APCDD1, EVPL, ZC3HAV1L, BAIAP2L1, MYH7B, R3HCC1, RTP4, MTF1, CSRP1, LDHA, DHX29, APMAP, TINF2, POGZ, CCKBR, CPOX, IFIT5, CUL9, LIN7B, WARS2, YARS1, CABP7, MYO1B, FHOD1, SNPH, AK6, SF3B6, NLRP5, ABCA5, SLC16A12, TAPBP, MPZ, RND3, HELB, MAP4K4, NFATC2, S100A2, ATP5F1A, SNRPN, KANSL1L, PLSCR3, IQCK, CLPB, TAF3, GLCCI1, PIGV, SET, CEP85, C1QTNF1, MEGF10, TNS3, GCSH, ATP7A, PPP1R12C, CXCL2, SMAD3, UPF2, UBL7, ARHGAP35, GNL3, EPOP, CPD, RHOBTB3, SOD1, ZDHHC14, NIBAN3, PKD2L1, SYNM, CACNA2D1, MAPK15, ACTN2, INTS5, NLGN1, CCAR1, APOOL, CAPN5, USP13, NPHP3, CYBA, DIRAS3, NIPSNAP1, PFKP, CHRNB1, UNG, EFHB, METTL6, MBTPS1, ATRX, UBE2H, ADAMTS12, UBA3, ANGPTL1, SPPL2A, GREB1L, EBF2, NTHL1, RAD23B, FKBP1B, CDC27, LZTS3, ANKRA2, AKAP12, RAI1, SCLY, RBMS2, HDAC5, RAB34, UTRN, TMED8, CPM, TCP1, ADGRD1, PRDX1, FAM219A, MASP1, BRF1, HPRT1, ACTG2, CPEB4, ATP2B4, CHGA, CCDC136, SPINT2, KAZN, GAS2, MCUB, ANO3, KLHL26, GYPC, FGD4, R3HDML, PDK2, S1PR2, COL8A2, NKAPL, KRAS, SAFB2, STING1, MZF1, PPP4R4, MFAP4, FXYD5, MAPK7, ATG13, HNRNPK, CKMT2, NGF, ACSL5, PGK1, CLBA1, ADGRG6, WDR46, CNBP, PYGL, PPME1, SV2B, PPP1R12A, JCAD, HLF, SHISAL1, HNRNPDL, SGCD, ACTR2, KCTD11, SLC35F2, NUDT16L1, EVC, ETNK2, ID1, ARHGEF40, PDK3, VSIG10L, ABCA2, CTNS, LRRN1, PARP3, ZAN, PPM1L, MYO6, SEPTIN5, NONO, CLIP2, MAP3K3, CDH24, EYA2, ACLY, FKBP9, PPP2R2B, RNF19B, TULP4, NEXN, IQGAP1, FES, FKBP3, PRR5L, MPZL1, DNAI4, MYADM, MBLAC1, PACSIN1, PLPPR2, C19orf25, NALCN, IER5L, POLG, PPP1R15B, IMPDH1, FBLIM1, FZD2, IFI30, CLTA, SRSF7, DIP2B, QPRT, ARSB, TIGD4, RAB26, OXR1, MANSC4, GTF3C6, MXD4, DGCR8, NSMF, MTHFSD, TRIM56, OLFM1, PTTG1IP, GBP5, TMEM131, PAF1, KCNN2, CHCHD7, TPST2, CHN1, SERTAD3, CCL2, CLIC2, GGA1, PITPNM1, HIF3A, CPNE2, FOSL2, NPLOC4, PDE5A, ANKRD27, KIFC2, CCDC24, FLOT1, SEPTIN8, MMP23B, ZNF677, HIPK1, CCDC92, SMARCB1, TENT2, RANBP1, MAP3K9, TFRC, ESYT3, RUBCNL, PIR, TBC1D16, KIF1A, SQLE, PRMT9, FBXO44, GAR1, DLG3, ATIC, CAMKV, DNTTIP2, STRIP2, GOLGA3, GLS, CAV1, ASXL3, TM4SF1, GSN, PSAT1, ATP1A2, TET1, TBL1XR1, TGM2, GSTM3, PIM3, TCN2, ARHGAP6, ETFDH, RBM12, FLNC, SOCS1, PCF11, RAD54L2, FAT1, EOGT, CNNM3, SLC28A2, ATP11B, TCTN2, POLR3K, WASF3, RAI2, SRRM2, KCNAB1, PLEKHG4, EDNRB, TMEM26, FIS1, CSNK1G3, IFITM1, C5orf34, ASB1, COLGALT1, EIF4E, HIF1A, CCDC117, TLR2, NRP1, SOX15, FBXO22, RETREG2, TP53INP2, MPZL3, UFC1, MIMS2, MRPS25, CUBN, EVI5L, NRIP3, GDF11, SF3B1, MAGED2, RSBN1L, IL4R, HNRNPA3, EPB41L3, PLEKHA2, VOPP1, NQO1, HSPA6, SKI, BCL10, RPS6KA5, PARP9, NCAN, SRF, TNK2, SRPX2, ADAM12, RNF128, PTGER3, DHX15, HMX1, CAPN1, PLEKHM1, SLC25A39, PARP12, CNTNAP1, TXNDC16, SNTB2, C15orf40, ANKAR, CHD2, CABP1, DMPK, WDR27, C3orf38, ZNF311, TRAM2, ITGB1, LRRC1, PRKD3, ARSJ, DAGLB, SCHIP1, ATPSCKMT, MEDAG, C8orf82, IGF2BP2, PTDSS1, MORF4L2, MEGF9, ARPC5, FTL, DPP3, MEOX1, GLT8D1, EIF3M, PARP8, CRYAB, NARS2, PDGFC, ACTR3, SREK1IP1, CARD9, ARPC3, SPTB, POMGNT2, RNF44, WNT5A, KMT2E, ITGA4, ZBTB16, FEM1A, TKT, CBX7, LRRC27, ZBTB43, CAPN6, NCDN, AP1S1, NEU1, DBN1, PLOD2, THTPA, KCTD10, NME2, TTPAL, CPED1, ARSL, PARVB, OXSM, MYO1H, CDH6, GLI1, MIIP, MYO5A, KIAA0319L, SWAP70, IQCN, NIFK, SHISA5, ANXA6, ATP2A1, GPM6B, PNMA1, ZNF207, ADGRE5, SFXN5, HSPA4L, ADD1, PROCR, FUT1, GSPT1, L2HGDH, ADAMTS16, IRF9, STARD7, LMNA, CPT1B, PFN1, CTDSP1, POLR2D, SZT2, TMEM107, KTN1, MGAT2, CEP89, HEATR5A, NR1D2, SIRT1, IRF2BP2, CARD19, PGF, DNAH9, LUM, NAB1, SNTB1, HSPB1, ITFG2, GTF2I, ZSWIM7, YIPF5, ANGPT1, AHCY, THY1, OSBP, RAC1, KLHL40, SH3KBP1, RAB11FIP3, FGFR3, RPL36AL, NDP, RGL2, RGMA, SLC25A34, LOX, ACTN4, SNRPD2, CILP, ZMYND8, CHL1, MOG, SERGEF, SYNGR2, MRPL49, KLF11, THOP1, KLF7, SLAMF9, CSRNP2, LMOD1, HOXB7, VGLL4, S1PR5, RFLNB, NECTIN1, SNRPD1, EVA1B, SLC1A5, RABAC1, TST, BFAR, MOB2, MYOF, MALT1, RARA, HIC1, EMP1, MN1, ALKBH2, RIMS3, VEZF1, PCDH1, CRKL, HSPB8, CTSZ, EZH1, SH3GLB1, GRINA, CASK, ARL2, ZKSCAN7, RPAP2, SAC3D1, H2AC6, OLFML1, DLG4, EQTN, PPRC1, AKR1B1, STAC, CENPC, THOC7, ZSWIM6, C1QTNF5, VASP, RLIM, CD248, BTG2, HNMT, SOD3, TMEM202, IDS, GP1BB, PIGF, INF2, TBCE, MFAP2, PIM1, MOK, SPARCL1, DGKQ, PPIG, HSPB3, WDR1, PURA, COPS2, MYH9, CEP41, THADA, FAM3A, KIDINS220, TWIST1, STBD1, NHERF1, PPP4C, PHLDB1, ADAMTS10, EIF5A, PAK4, FHL3, DENND4C, PLEC, SVBP, PITPNB, ARPC4, MYH2, NAGLU, STX4, PRRG1, EIF3H, TMEM182, DNAL1, RGSL1, BAIAP2, MYNN, ID3, DEDD2, GOLGA1, GIGYF1, PDLIM5, TLR3, BAZ2B, WHAMM, PAK1, TSC22D1, FOXRED2, ADAM10, RBM15B, ALPL, TRPV4, TEN1, S100A11, TRIM38, KDELR3, YWHAB, ZNF514, VASH2, ULK1, FECH, ERBB3, VDAC2, LRRK2, ZBTB8A, ZNF664, KRABD3, RPUSD3, ME3, CHMP2A, RBM43, ADGRL1, APH1B, SETD4, MYL6, SWT1, AGPS, SFXN3, GNAS, DTX3L, BRMS1L, DOCK9, SYNDIG1L, PLGRKT, ACAN, CAMKMT, DAG1, MYL11, DPYSL2, SNAI1, NOCT, ANP32B, STXBP3, ARPC1B, RALGPS1, ACAA1, RNF25, NUDT6, SLC2A11, TBC1D10A, LRRTM3, SUB1, RPAP1, FBF1, CACNA1S, MANEA, ARSH, CCNG2, AGPAT1, PHYKPL, ATP5F1C, SIMC1, NFE2L1, COQ6, SFRP2, CORO6, HSD3B7, BCAS4, CCDC85B, GDNF, ICMT, CBR1, ARHGEF25, CNN1, IL4I1, CRYM, ALDH1L2, AOC3, CCDC184, CSKMT, PPIA, CDC50A, SLC39A14, ACO1, DGAT2, LRP12, CD99, ZNF789, MAP2K3, CDC42EP5, CLCN3, TCF7, POMC, GLI2, ABHD17A, CEND1, CD82, ZBTB48, SEPHS2, FZD9, GNAT2, LAMB1, HSPD1, CAMK2D, DMAC2L, PNRC1, LRRC15, CUL4B, FAABTP, GGT7, PGLS, EPS15, IMPA1, MOB1A, ADSS1, PATL1, MYLK, SEC24B, TAF6L, SMURF1, DUSP3, EVL, SPTAN1, TBX2, BDKRB1, CTTNBP2, SEPTIN4, IVNS1ABP, TAGLN, XPO1, TXLNB, CPT1A, HSD11B1, RUSC1, AIDA, ECHDC2, EIF3I, MYL3, COL9A2, GNB1, RBMS1, SIRPA, HDAC8, KRT80, PHOSPHO1, ATP5MC3, SEMA4G, MARVELD1, ARMH4, OMD, LRIF1, SLC12A7, NEIL2, TUBA1A, EXOC5, MMP15, GFM2, PLAC9, MPDU1, PRR14L, SPP1, PTPRG, NYNRIN, TMC7, AGRN, RANBP10, HYOU1, TWF2, NRAS, NFIC, CCNY, MTMR4, DDX59, PCDH10, KAT2A, DZIP1L, XIRP1, TAGLN2, FGD1, DESI1, GNB3, DHRS3, ASL, KLHL5, FN3KRP, AKIRIN2, SLC48A1, THOC6, SRSF2, DUSP29, MYO1C, SRPK3, MEGF8, ST3GAL1, KIZ, SPTBN4, APOE, SLC25A44, GAMT, RRP8, DRC10, CLUH, HPS4, CHD1, SLC25A12, GALNT15, CD9, CST3, CEACAM1, PRDX3, LRRC55, CDK9, NEURL1B, PDXK, MRPL3, METRN, SLAIN2, PLEKHM3, EIF2S3, ACYP2, PAFAH2, LDHB, DYNLT3, PALM2AKAP2, PIN1, LAYN, BRI3, RNF181, FAM91A1, ADAMTS5, UBE2S, KRIT1, MCOLN1, MVK, CARNMT1, CEP131, YWHAQ, ADAMTS4, ATP2B3, NACA, STIMATE, FER, KCTD9, TKFC, AKR7A2, ZDHHC23, GON7, ZNF862, SIPA1, TRIAP1, TC2N, PTMS, SLC25A5, CNN2, MBNL2, OTOG, MIS12, AK3, CTH, HSD17B14, DERL1, HNRNPC, SCML1, ALG10, CEP95, SYNJ1, CEP55, ENTPD4, ARPC2, WWC2, CA13, MAN1B1, PCDH17, SEC11A, FLNA, SMCR8, PARP16, ADGRA2, EXOC1, PRL, TESK1, LOXL1, ITGBL1, ELOVL1, SORBS2, GAPDHS, SPATS2L, PTPRU, SNAP29, RAPGEF6, CD200, KANSL3, CHST12, DIPK1A, MET, SPSB4, C2CD3, C1orf167, TBC1D4, GPR176, TMEM203, SLC66A1, LRP3, CAPNS1, FLVCR1, MT-ND2, CD47, CEP83, SETBP1, UBXN8, HES1, PAOX, PPM1N, ZNF266, CACNA1H, TAF10, NAV3, METAP1D, PTRHD1, SGSH, OAZ2, EAPP, CTNND1, ATRN, OXLD1, HES2, COL12A1, MYH11, HOXA10, PARVA, GSR, CIB2, SLC4A10, PSME1, TXNL1, ITGB4, SEMA7A, EPB41L2, NPTX1, SUPT3H, WFDC3, SEMA3C, SRGAP1, GSTM1, ABCF3, SERINC5, CAND2, EGR2, SLC39A1, CYB5R1, DENND2C, PAM, HOXA7, WDR91, STX2, RUFY3, THBD, LYNX1, IL33, DLX1, SELENOV, CLEC11A, IFNGR2, COG3, PPM1D, GRAMD2B, ACOT9, GUF1, ITGA5, ALG12, IAH1, GGT5, APOA1, TMEM42, NUBP2, PSKH1, KCNG2, CD63, MAPKBP1, SYNE1, BCKDHA, FOXP2, DDX5, PELI1, VANGL1, CDK2AP1, LRP10, MDFIC, GZF1, SHROOM4, ORC6, ESPNL, SLC23A1, CDK8, UBE3B, SASH1, VPS13C, BTF3L4, GDPD2, MMAB, CMTM3, LAS1L, TMEM268, TMEM204, SMARCA1, RAB40B, AMY2B, MARCKSL1, CD81, ZFP57, RAB19, PIK3R3, RYR1, CHD9, RALGAPA1, DZIP3, ACTR3B, ENGASE, ATF4, RAB5C, SPAG1, COL5A3, FGF19, ITPKA, YBX3, GPC1, RELCH, SPICE1, VCL, CFB, ERG28, ACKR3, JPH2, TP53INP1, TMEM92, ZMYM3, ACADVL, MTNAP1, VASN, MACROD1, BTG1, ATG4D, LDLRAD4, PRKAR2B, MGST1, HYI, NT5DC3, MRAS, TRIM44, TIAM1, DPY19L4, SLC25A11, ITGA11, SH2D3C, TRDMT1, CWC22, LY96, ETHE1, PSIP1, CAPN2, NIPAL4, ARC, SEMA3B, TMTC1, SREBF2, SSC5D, PPP1R18, DLX3, TTC39B, JADE2, C2CD2, UBN1, ZNF746, MYLK3, GRIK2, ATP5PF, NEDD9, TRAPPC10, MIF, LRRC17, PLXDC1, SIRT2, GGA3, PIK3AP1, PCDH12, NRN1, POLR2A, KCNT2, AP2M1, ADCY9, SCN9A, C6orf120, SPATA2, DBI, MXRA5, KATNIP, POU6F1, TADA3, ABHD3, DNAAF3, CTSC, GPR155, UNC119, UBA7, IGSF9B, GPR62, PKP4, TARS1, PNN, STAG1, PDGFRL, GPR65, ETS1, TRIL, CAVIN3, PDE2A, ADGRF3, ZNF385A, CDHR1, SMS, SPHK1, FHDC1, MYL12A, COPZ2, SBF2, ZFPM1, IDI1, UNC5D, PPFIBP1, DNAJA4, IP6K1, TRAPPC2L, REST, ACTR1B, CA3, TFG, PADI6, FAM13C, C21orf91, DEPDC7, TOR1B, EBP, HCFC1, ACSL6, PREB, MXD1, NECAB3, NCOR2, SEC16A, KCTD15, RAB18, SLC22A23, RNF6, AVPI1, PARD3, TPM1, CRYBB1, ATP1B1, GNPNAT1, SDC3, USP43, FILIP1L, GRIA1, MSC, ZNRF2, KLHL34, PLCG1, ARHGAP44, ARSG, PNP, RFTN2, PTBP1, YWHAH, CREG1, EHD4, EME2, ATP8B4, BAHCC1, PRICKLE1, PTRH1, SMARCA4, ETV6, TAF1D, KDELR1, ANXA13, PAFAH1B3, HNRNPM, EXTL3, RCN2, ELL2, DENND5B, DNAH10, FRAT2, IARS1, TMEM132D, C1orf210, CARM1, LRP11, TRAPPC1, MAP4K5, ELAC2, GAS2L1, XXYLT1, LXN, OAT, ANAPC2, MAL2, MAP7D1, DDHD1, CD320, COPS4, WDR7, HNRNPD, YME1L1, JHY, DVL1, ENKD1, GCLC, CAPZA1, IKBKE, SIRT3, PCGF2, SERTAD4, EHD3, FAM3C, DLG1, HGSNAT, APRT, PAIP2, COL25A1, CRYL1, DPYSL3, AARS2, MRGPRF, NTN1, ZC3H7A, TNS1, LYPD6, MANF, SLC30A9, WNK1, WSCD1, CAPRIN2, RND1, P3H3, CDH11, FER1L6, NECTIN2, POGLUT1, P2RX7, MATN2, SULF1, THEM6, STRA8, SEMA3D, IGF2BP1, ARHGAP5, CAMSAP1, SNX25, BZW2, CUEDC1, DSEL, PRKCE, ARID1B, DYNC1I2, TMEM63B, FSTL1, NCEH1, SERPINB6, INTS6L, ARL6IP1, VPS36, CDIP1, LENG8, SCG2, ERH, PSMC3, LVRN, PRP4K, PHETA2, SIPA1L2, TLN1, TMEM143, MYO15A, SSX2IP, PDCD4, RPS6KA4, NOL9, PBX3, FUBP1, CNTN3, ARL6IP6, SENP2, KMT2D, DARS2, SMO, SLC5A9, TRAF5, HDAC11, TMEM64, SEMA3A, SLC6A16, TOP2B, AACS, UBAP2, LIFR, USP40, GABRE, HTR2A, MAD2L2, NUDT7, MBD4, DNAAF9, UBE2L6, CADM4, MACROH2A2, SH2B2, SRGAP3, ZFP36L2, PRKG1, ZMYM2, HIC2, SNX4, IRX1, MAB21L1, HRC, ZNF70, EIF2A, PCYOX1L, CHKA, TATDN3, VPS45, HOOK2, MAPRE3, RDH11, CALD1, USP19, MEST, RHOC, ZCCHC17, NADK, NCK2, RNF149, DNAAF5, PHETA1, PRRX1, MYLK2, KMT5C, GRIP1, CABLES2, SARDH, PMEPA1, TXN2, LNX1, NEFL, SLX1A, MYO18B, ZNF79, DOCK7, LMOD3, SKIL, SHMT2, LTB4R2, DLX2, FNTA, ZNF3, PKD2L2, PPP1R36, RASA1, SDK2, NET1, COQ10A, PRKG2, HIVEP1, RCAN1, AGTRAP, FCRL6, OCEL1, SLC25A25, ZSWIM8, NABP1, SUGCT, RITA1, PTPA, DCLK1, TMEM132B, MTG2, FZD10, RNGTT, DSTN, BCCIP, TMEM218, SP3, NEDD8, GABRB2, ST3GAL4, ZNF668, LRPAP1, TRA2A, DGCR2, SLC33A1, EN1, ZNF205, SLC39A13, MYOZ2, MICU3, STC2, LCA5, CDKN2A, BRAT1, ITPRID2, RDH10, PADI4, INTS15, RAB21, SMAD6, ROCK2, SCARF2, ZBTB1, AK1, SC5D, TMSB10, ATP8B1, CHD3, KCNK1, TMEM38B, SYVN1, REEP6, ARIH2, FITM2, ARSI, CA4, TXNDC17, GMPPB, LRRFIP1, CEP112, EWSR1, RHOBTB2, MTCH1, IGHMBP2, UTP20, FAM13B, MEOX2, PPP1R3A, RAMP2, RAP2B, PRKX, VARS1, TTN, TLN2, PRDX4, GCFC2, P2RY14, IRAK1, HACL1, PLXNB3, PPP2R1A, SENP6, AP3S2, TM7SF2, PRKRA, NTAN1, TBL1X, RO60, STX10, GRAMD1B, MICAL1, GRIN1, TM6SF1, DBNDD2, FBXO6, TRABD, ANKRD12, CDK17, TRIM36, GNAI3, HIGD1A, EZR, MLXIP, GNG5, COL7A1, CSTB, WFS1, IRS2, TUBB3, C9orf72, PLXNA2, FCGRT

Column: Table_1.XLSX-DE_mRNA_blue_n_1277-Gene_name
Caption: mRNAs with FPKM and miRNAs with TPM of each sample are listed in the **Supplemental File 1**  Click here for additional data file
Genes (1136): MTCL2, OLFML2B, HMGCR, CRB1, TK1, ADAMTSL4, MICALL1, IFIT3, DUSP10, C1R, TENM3, USP1, DDIAS, ARMC10, KLHL41, LAMC1, NSDHL, STX11, MCAT, ACVR1, HAGHL, BOC, TNNI1, CNIH4, CMYA5, CDT1, COL16A1, EIF4A3, PRIM2, COL8A1, NELL2, NR2F2, C2, CCDC77, KCNK12, ELOVL6, MAD2L1, MAMSTR, SPECC1, TBC1D1, NEK6, MCAM, FRMD3, SCN1B, SMPX, NARF, TFIP11, KIAA1755, ARHGAP28, FADS1, RAP1GAP2, P2RY2, NCAPH2, BMAL2, ANXA1, COL4A2, PSMC3IP, NCKAP1, BMPR2, MYBPC1, EPHA2, DES, UBE2Q1, LIG1, SEPTIN6, RARG, ADAM9, POC1A, PYGO1, ROBO1, LSP1, SUN2, MDGA1, C19orf47, RASIP1, TYRO3, NUP42, KALRN, FADD, FGF2, CCDC34, FANCC, SCP2, S100A10, WDR86, HSF4, HSPB7, YTHDF1, CHTF18, ITPRIPL1, CGN, BSDC1, GOLM1, SLX4, MDK, OPTC, SVOP, IGFBP4, PIGA, RAB2A, PITPNM3, B4GALT3, HAUS8, SFRP4, ZNF148, SUSD2, FMOD, ATF3, FGD5, TXNIP, MBD1, TAF7, CNPY2, PKDCC, GCA, MAGED1, TRIM28, SEC61A2, BAG2, TOP3A, LTC4S, USP39, WDR90, TCEAL8, PPP1R26, DIP2C, HACD2, MND1, GCH1, ATP11C, FDPS, CADPS, CEP120, C1QTNF2, KRT17, AQP1, DCBLD2, P4HA2, TCAF1, CDK5RAP2, FANCG, IER2, NSD2, E2F1, CPZ, NECTIN4, MEF2D, FAM20C, SH3PXD2B, DNAJC9, TMEM59L, PAMR1, RFX7, FBRSL1, CSE1L, RFWD3, GALNT1, ZNF513, MCM8, OGN, NOVA1, IGDCC4, COL6A2, DDOST, SMC1A, FASN, ALS2, KDELR2, INKA2, GRHL3, PLXNA1, DDX11, TBC1D24, TGFBI, GSC, HOMER3, NT5E, SCD, DEPDC5, POLD1, HSPB2, VSIG8, PPHLN1, PPP1R13L, DGKA, LPAR3, GMNN, PCOLCE, ANKLE2, PNMA8B, AFG2A, APLN, CCNG1, MED9, LRATD2, HAT1, DIPK2A, PLXNB2, BCAM, MED16, PBX4, ITGB5, OTUD1, NOA1, STT3A, PEX6, CCDC18, RELT, CTSB, FGF18, ZAP70, DONSON, NR2F1, PLTP, LRR1, DKK3, ACKR4, P4HA1, GATA6, CADPS2, ABCC4, APLP1, DSN1, STARD10, CPT2, HRH2, ZFTRAF1, ECM2, PREP, ETV2, PADI3, DAPK1, TAMALIN, XYLB, PCDH18, MAD1L1, NOTCH1, TMED3, SPON2, STAT1, PDE4A, OAF, TNIK, MDM2, COXFA4L2, GTSE1, ZFYVE21, GAS1, PABIR2, RPP30, EMX2, CAVIN2, PTGR1, CSNK1G1, VIM, MYMK, DRC4, PCMTD2, FOXF1, TPMT, MYOM1, TCEA3, ARHGAP30, TONSL, TBC1D2B, HSPB6, L1CAM, KCTD7, ANKRD44, RAD51, TRPC4, AGPAT3, RCN1, NFIX, IQCE, TIMP2, CCN4, TMEM97, ARHGAP29, PNPO, CALCA, GM2A, DNAJC21, CSGALNACT2, EI24, TNC, SH3RF3, RAB4A, AASS, RAB27A, TUBGCP5, NUDT1, SERPING1, HACD1, MAP1B, SLC66A2, BTF3, ERN1, COL5A1, COLEC12, RNF207, FLT1, ZBTB6, RAB6A, RPL7, PSRC1, CRABP2, LY6G6F, EFHD1, UBQLN1, MDM4, EDIL3, PDIA5, EXO5, C1orf35, CHST1, PDGFRA, SH3D19, NFATC3, CLSPN, POSTN, DRC12, XRCC3, CTSH, ASPN, PERP, BCAR1, XRCC2, ANKRD13B, PIGM, WARS1, MEIS1, MAN1A2, IMPDH2, CEP128, BGN, PLCH2, PIK3R2, BLVRB, RFC5, VPS26A, PBX1, DOK7, POLR3H, AEN, LAMA5, C7, ATRIP, HOXC13, FBXL3, ZNF618, SMIM5, SCN2A, LTB4R, GPC3, TLNRD1, FOXP1, TUFM, CCDC152, NUDT10, SEMA5B, SLC35B2, COX4I2, FAN1, SLC9A1, RAP1B, HS6ST1, VAT1, ADRM1, POLA2, IRS1, REEP5, KEAP1, ALDH3B1, FREM1, CHST15, STIM1, C7orf57, TSPAN11, TMEM54, GDF15, FBXL18, CEP72, TTYH3, TNFRSF8, CALHM5, NXT1, IL17D, MTR, NREP, APP, ROBO2, FBXO33, BMPER, NTNG2, HS3ST2, DUT, FAM234A, HMMR, IGF1, ITGAV, DDX19B, ATP9A, PTER, MSMO1, ERG, NTMT1, CCBE1, RHBDL1, DET1, SRPX, TSPAN15, POLK, SBK1, PODN, TAF4B, PPP1R37, EMILIN2, AMOT, LHX9, DHRS11, COL15A1, MGAT5B, LPCAT2, CHI3L1, PPCDC, OLFM2, CXCL5, WIPF1, ELOVL5, JUP, GNAI2, RHOBTB1, CPSF4, ZNF292, ITGA9, KATNB1, MUSK, PCSK5, ASAP3, IGSF3, ZNF879, SHCBP1L, TNFAIP6, PAPSS1, PAQR4, SEPTIN11, DDC, SFRP1, OPTN, NASP, RING1, CDH2, DACT1, BNC2, RFX5, ANTXR1, C2CD2L, POLG2, MSX1, ATP6V0E2, PANK4, LYRM9, UGP2, SLC71A1, THAP2, POLR2E, LBH, ANKRD40, PDPN, FGF7, ARHGEF9, SNAP47, CDH10, ADAMTSL2, PRICKLE2, FOXP4, RUNX1, SNED1, COL4A5, ATCAY, USP20, NSL1, DBF4B, STAB1, AXIN1, SH3GLB2, POLE3, MICALL2, CUL1, CEP68, CSNK2A1, SYT12, UCP2, MBD3, DSC3, ACAT2, IGFN1, SIVA1, MMS22L, PLCXD2, PDXDC1, MFSD12, COPRS, TSC2, PID1, MYO1A, CRABP1, RCC1, MFAP5, SLITRK2, SHOX, ZNF77, HAUS5, FOXJ1, TTLL4, CSRP3, SHISA4, KIF26B, STMN1, TFAP4, MT-ND6, CENPU, CPAP, ASB9, FKBP10, GJA1, SHD, XPC, PTGFRN, BRCA1, PDIA3, CENPH, SPTBN5, ITGA1, ECE1, MAPK12, APAF1, DHCR24, ORC3, RGS16, CES2, SLC16A3, ANKIB1, WDR62, H2AZ1, HGF, FZD1, SDHB, RECQL4, PHF23, EFHD2, SYNE2, DCUN1D2, NFIB, ADK, CYP51A1, AP2B1, LRRN3, SLC31A1, PLPP7, SEMA3F, RIMKLB, SMAD4, ACOT4, DCLRE1B, MAPK11, EAF1, E2F7, PPP4R3A, SLC26A6, CKS1B, SMAP2, ARAP3, CDKN1A, SLF1, GLT8D2, YTHDC1, ZDHHC7, DBNDD1, RPA3, NCOA7, GGCT, FMNL2, SUSD4, DHX58, LRIG1, FABP3, BMPR1A, INSIG1, ARHGAP20, SOX13, LIX1L, SUCLG2, TMEM243, SH3BGRL2, CTC1, OPA3, RBP4, RABGGTA, DHCR7, COL11A1, ALDH16A1, CDC50B, TGFBR3, GYS1, MAP2K6, ARF3, ATF5, ATOSA, DCTPP1, UBR7, GPR135, ERFE, MYBL1, LEO1, VWC2, QRICH1, KCNE5, PCNA, LENG9, PRKACB, PDP2, THBS3, RANGAP1, SLC3A2, MYH3, NCAPD3, OGG1, GTF2H5, RGS7, GASK1B, UBALD2, SNX9, BNIP3L, ACAD9, FKBP7, IL6ST, DLGAP3, PCSK1N, TGFB3, NAV2, RCOR2, BICC1, AEBP1, PEDS1, CHEK2, ASPHD2, CNOT12, LMTK2, GADD45B, ZNF367, ALOX15B, BCL2L13, ULK3, GET1, VGF, ATP6AP2, PLS3, POLE, RND2, PDIA6, GEN1, TPPP, SPAG7, BMF, ODF2, SACK1G, TENM4, PPIL2, CSF1, B2M, CTSS, KCNE4, CRIM1, RNF130, MGME1, PALS1, ARAF, NDC1, PPP1R3C, GINS2, P4HA3, SEMA6B, ZNF713, AMIGO2, PRUNE2, SLC25A42, FRMD8, ARRDC2, PIERCE1, INPPL1, MVP, P3H1, DNM1, KIAA0319, FAM174C, SULF2, PRPF4, ADPRH, ARL14EP, PTPN12, PIEZO2, TLK1, HMGCS1, GPNMB, SLC39A3, ATP6V0D1, GOLM2, DYRK3, H2AX, SGCB, DPYSL4, SRSF1, FAM171A2, FIGNL1, FEN1, PASK, DHX57, IFIT1, MAPK8IP2, KITLG, CCKAR, COL6A3, SERPINF1, HCN2, ELN, ATG4A, PRADC1, CBLB, SH3RF1, EXOSC8, NUP160, LAMA1, CYB5D1, GAPDH, BTG3, SLC9A9, TRIP13, POLR3E, ZGPAT, GADD45G, FANCI, MMP11, ANPEP, ASF1B, SULT4A1, ANAPC1, SNX18, ABCB1, CCDC14, CNN3, RAPGEF3, INSC, IRAK3, RNF122, TJAP1, MCPH1, SGK1, ASB5, SHARPIN, MYOM3, KLF4, ZWILCH, COL6A1, INPP5D, BICRA, RRM1, LAMA2, TAF5, CHAF1A, TSTD1, PRCP, FSCN1, ABHD8, LGR4, TRIT1, AKAP10, GLE1, IER3, EZH2, CADM3, NELFE, TUBGCP2, ABRA, ROR2, MAGI3, MARCKS, PLCB1, CD58, GLB1, UTP11, ALS2CL, PRELP, ADORA1, MVD, LAP3, FN1, AJUBA, RBBP8, PCYT2, CNPPD1, FIBP, CGREF1, ANP32A, TGFB1, MATN3, IL11, RPP14, CC2D1B, COL14A1, RTTN, PCCA, LARGE1, MRPL18, SMPD4, PHRF1, HPS5, DMRT2, DPT, PARM1, CTSK, CACNA1C, C1S, DDIT4, SDC2, RASAL1, PHF21A, AGMAT, ATP6V1G1, CEACAM19, FAT4, PHLDA1, ICAM1, AVEN, CROCC2, TNNT2, PLA2G15, FAM47E, TOR1AIP2, TUBGCP6, PKN1, SAMD11, IL33R, SSR3, BARD1, PGAM1, PYCARD, IRF1, TOX, PLOD1, TENT5A, EGR1, CD274, PRKAB2, RAVER1, JAG1, BRIP1, CGAS, BCL2L1, KLHL13, NOTCH2, TUBGCP3, TAF1C, ESS2, XRCC1, PLAU, SERTAD2, MOCS1, ALDOC, TMTC4, KHDC3L, HMGA1, RAD50, CABLES1, GCAT, C1QTNF3, CDKN1B, MAP2K5, PTEN, IREB2, LCLAT1, XPOT, C18orf54, DAB2, RNF103, COPA, STK38L, SLC25A10, CNTROB, RFC3, CYP2S1, SMG6, MBOAT1, RFC4, NRP2, BRWD3, KLHL7, CD247, MYL1, KIF24, ANKRD37, IER5, BACE2, BLTP3B, NUP35, MCM7, RNASEH2C, DNAJC15, ERLIN1, B9D1, DCK, MINDY1, C1QTNF6, MSH2, C9orf50, GOLIM4, KCNC4, BRPF1, CHCHD6, TTF2, RPL28, NEDD1, MTAP, BEND5, SYCE2, MXRA8, DDI2, IFIH1, FOXC2, PCDH20, AFF1, LGI2, MAP1LC3C, TFDP1, DHX16, ACSF2, RASL11B, PM20D1, COL6A6, ZEB1, BNIP3, TSPOAP1, ARRDC4, DMWD, CARD10, SSBP2, BDNF, PRKCH, PDGFD, TRA2B, MCM3, DHX33, EMILIN3, ASH2L, DNAJB5, AGBL5, PCED1B, RBP1, LNX2, TMEM35A, SIX1, RAD9A, CRB2, RADIL, FBN2, FBXL14, SCFD1, PRAG1, CLIC4, PPARGC1A, FNDC1, THBS4, PDLIM3, SLC35D2, HSD17B7, CLU, GAN, IL11RA, SLC40A1, FLT3LG, SLC1A7, PDE1B, GPI, SLC43A2, TNFRSF6B, HNRNPH3, CENPS, FAP, FGF1, DCAF15, CXXC5, SMAD1, SPARC, MT-ND5, RNF26, ADM, DFFA, BAX, C3, DPCD, CENPQ, TNFRSF10D, CCHCR1, DDR1, HSPG2, C6, TUB, SLC25A22, ENO1, SIPA1L3, PGRMC1, HSD17B12, BCL11B, RCN3, PPP3R1, THBS2, PRSS35, ACAT1, GPRC5C, LPAR1, ACSS2, CCNE2, ZNF521, EDARADD, ADCK5, PDZRN3, ZBTB7B, ABCD4, SLBP, FBLN5, SUV39H1, TAB1, TNNT1, NME1, GXYLT2, CLDN11, GOLPH3, GSTP1, FMO5, ETS2, GLUL, TSPAN18, PPP1R10, SACK1H, SPC25, DTX1, TDP1, ORC1, CSPG4, RAB3IL1, PLEKHN1, STUB1, SYNJ2, IL18R1, CCS, KIFC1, PLEKHB1, RFFL, TYMS, CRY2, ARHGEF16, TIMP1, PRPH, RGS4, TNIP1, ANGPTL2, RNF169, NEMP1, OSCAR, ST6GAL2, MCM2, RPS27L, CHRNG, ABTB1, GRK6, MMP1, RPRD1B, PRKAG1, CDC45, MEF2A, HTRA1, RPA1, ARRB1, CCND3, XPNPEP2, ZMAT3, TMEM201, PCSK7, SLC29A1, LRIG3, DCN, CD55, PEPD, ZNF219, AXIN2, MAFG, COL4A1, ST3GAL6, RPS6KB2, STAC2, EBF3, TSC22D3, KLC2, KLK7, ABCA6, LRCH4, TRMT2A, RHOT2, AAAS, LDB2, GPR157, PCNT, AK4, RAD54L, WHRN, DHX30, ERAP1, GFOD2, PSMB8, PFKL, JADE3, CEP170B, SLC44A2, ACVR2A, SUMO3, TFAP2C, TOM1L1, VEGFC, SRCIN1, SYNC, RBM38, GRPEL1, PEBP1, POLE2, CHST14
